Paper: PMC10570768
Gene lists read by software from the paper's tables and supplementary files (Rummagene). Names were converted to human gene symbols, whatever the organism studied; row order is not kept.

Column: CTM2-13-e1396-s011.xlsx-Supplementary_table_2-Unnamed_1
Caption: Supplementary Table2. Classify genes for PDCD1 and LILRB3  Click here for additional data file
Genes (67): KBTBD7 CACNA2D2 RTN3 SLC6A1 CNRIP1 TEF SGSM1 LILRB3 ADGRB3 MAPK8IP2 JPH3 CADM2 FAM168B FAIM2 TUB CHRNB2 DEAF1 ACTL6B PFKM MTMR9 CRY2 ARHGEF9 GPM6A SCRT1 CDK5R1 INA NAP1L2 STX1B SCG3 SCAMP5 PIP4K2B ANKRD46 MAP2 SHANK2 TSPAN7 CHGA CASKIN1 CHGB PDE2A SNAP91 TMEM35A MTA3 ALDH5A1 KBTBD6 NMNAT2 ATP6V0A1 NDRG3 GDAP1 NRSN1 PAK5 KCNIP2 NAP1L3 GNAO1 SERP2 CYFIP2 SPTBN2 UNC13A PRKCE GABBR1 RUNDC3A LRRC20 ATP6V1G2 GABRB3 ELAVL2 ATP8A1 WASF1 NALCN

Column: CTM2-13-e1396-s011.xlsx-Supplementary_table_2-Unnamed_2
Caption: Supplementary Table2. Classify genes for PDCD1 and LILRB3  Click here for additional data file
Genes (81): SLC15A3 MYL12A SQOR CASP4 CSTA SIGLEC9 RAC2 HLA-F SP100 CYTIP STX11 CCRL2 ANXA1 IRF1 CLEC2B HLA-C BATF PLK3 HLA-DRA PTGER4 HLA-DPB1 RHOH GBP5 CCR5 RUNX3 NKG7 FBP1 PTPN22 CISH DENND2D HLA-DPA1 TNFRSF12A SLC16A3 IFI30 HLA-DOA PTPN7 CD3E LTBR CCL5 CD2 CST7 SP140L LCP2 GZMA CD48 IL2RG FCGR2A LCK FERMT3 CD74 SLC11A1 HLA-DMA PDCD1 CLIC1 BCL2A1 SLAMF6 CIITA CTSC HLA-DRB1 MSR1 TYMP APOBEC3G S100A4 IL4I1 CD300LB HLA-B PLAU GBP1 CD69 PLAUR TNFAIP3 PLBD1 HLA-DQA1 S100A11 SLAMF8 CTSW C5AR1 SERPINA1 CD3D SH2D2A PLSCR1

Column: CTM2-13-e1396-s009.xlsx-T_cell_signature-Supplementary_table3
Caption: Supplementary Table3. Markers genes of activated and immune inhibitory T cell states  Click here for additional data file
Genes (262): CCL5 FCER1G DARS1 CD69 CCT6B KLHL7 LSP1 HLA-DPA1 KNTC1 TIPIN LIME1 CCL18 LILRB5 NEFL GZMH TNFRSF11A FKBP4 BRIP1 CASP3 SCG2 ABHD3 USP9Y PDPN CCR7 MPL CETN3 PIK3IP1 GNLY MICB ACTN4 LCK CD33 RPS7 ATP10D ZAP70 EXOC6 CCL13 SPP1 CNPY3 MMP12 CYLD CD101 AIM2 GPT2 HSPA4 IL34 FOSL1 CD55 ADAM12 ICAM2 BTN2A2 CARD8 IL10RB HAPLN3 FOXP3 PLEK KIR2DL3 LTK EXOSC9 CREB1 WIPF1 CCR5 SLC7A7 RPS24 TRIB2 GZMM CRTC3 PKM CMA1 LAMP2 KLRC1 MINPP1 MRC1 STAB1 IFITM2 CLEC1A LGALS1 GM2A DAPP1 TSLP IL2RB TRAT1 ZCRB1 ADCY9 GSS FGF7 FYN SIGLEC6 ADAMTS3 FCN1 EZH2 HLA-DPB1 CPM GLUD1 HSPB6 KIRREL3 EXO1 KLRF1 DUSP2 DOCK9 CCDC88A NUF2 YBX2 NFATC2IP NKG7 FCRL6 IL32 CD160 CMKLR1 BIRC3 ACP5 CFLAR IL1RN FTL RTKN2 MPZL1 CDK5 GZMA CD3E CTSG ULBP1 VIM APOL3 ARHGAP15 SELL CNPY4 BTN3A2 MARCO SDCBP ADRM1 C3AR1 SFXN3 CPA3 LMNB1 RPS9 GLIPR1 PDGFRL ADGRE1 NTRK1 C1GALT1C1 LRP1 PGGHG RGS1 GDE1 MAPK7 TRADD CCNB1 ATM CD209 DBNL ITGA4 CD3G PRSS23 VCAM1 RNASE3 FLT3LG FABP5 TOX4 TAL1 UBASH3A KRT80 SIGLEC1 CSE1L SLC6A4 CCL3L1 PRC1 CD8A FABP1 BZW2 KIF11 GZMK CAVIN2 PTGS2 GUSB ITGB1 MFAP3L GEMIN6 CLEC5A C1orf54 L1CAM LAMC1 PTRH2 FUT4 SIK1 SIGLEC14 ITK EGR3 SMAD4 CD37 CD63 BMI1 HLA-DMB TPK1 PTGS1 KDM4C TREM2 ACAP1 RARA COL4A1 F13A1 KIR2DS4 CD300E HSPA6 SAMSN1 SETD7 KIR3DL1 KLF5 RNF128 ITIH2 CSF2 NDUFB9 SIRPG KIR3DL2 NFKBIA ESCO2 CD72 ETS1 SIGLEC8 CRTC2 TFEC ISM2 AQP3 UBA52 CD109 CD36 TIMM13 UQCRB MS4A6A CCL20 ITGA9 ITGB2 AQP9 AHNAK THBD CD3D CCL4 ELMO2 REPS1 ST8SIA4 KLRG1 NCR1 KIR2DL1 PELO FCGR3B PILRA MNDA FADD LCORL IARS1 NCOA4 NOL11 AHSA1 PSAT1 LRRC42 S100A4 CASQ1 STX4 LIPA PTGIR ARHGAP10 IFI16 XRCC6
